Paper: PMC11968843
Source: Rummagene, which extracts columns of genes from supplementary tables. Genes are given as human symbols even where the study used another organism, and not in the table's order.

Column: 41467_2025_58493_MOESM3_ESM.xlsx-ACE_0713-Unnamed_18; 41467_2025_58493_MOESM7_ESM.xlsx-Figure_3b-Unnamed_6
Genes (1012): AARS1, AARS2, ABCE1, ABCF1, ABCF2, ABHD10, ABHD11, ABHD6, ACACA, ACADM, ACAT1, ACBD3, ACLY, ACO2, ACOT7, ACP1, ACTB, ACTG1, ACTL6A, ACTN1, ACTN4, ACTR2, ACTR3, ADAR, ADD1, ADH5, ADSL, AFDN, AHCY, AHCYL1, AHNAK, AHSA1, AIMP2, AKR1B1, ALDH18A1, ALDH2, ALDH7A1, ALDH9A1, ALDOA, ALDOC, ANAPC7, ANP32A, ANP32B, ANP32E, ANXA11, ANXA5, ANXA6, ANXA7, AP1B1, AP2A1, AP2B1, AP2M1, AP3B1, AP3D1, APEH, APEX1, API5, APRT, ARCN1, ARF4, ARF5, ARHGDIA, ARL6IP4, ARMCX3, ARPC3, ASNS, ATIC, ATP1A1, ATP2A2, ATP2B1, ATP2B4, ATP5F1A, ATP5F1B, ATP6V1A, ATP6V1B2, ATXN10, ATXN2L, BAG2, BAX, BCAP31, BCHE, BCLAF1, BMS1, BOP1, BPNT1, BPTF, BSG, BUB3, BYSL, BZW2, C1QBP, CA2, CACYBP, CAD, CALR, CAND1, CANX, CAP1, CAPNS1, CAPRIN1, CAPZA1, CAPZB, CARM1, CARS1, CBR1, CBS, CBX3, CCAR1, CCAR2, CCT2, CCT3, CCT4, CCT5, CCT6A, CCT7, CCT8, CDC27, CDC37, CDC5L, CDK4, CDKN2A, CDO1, CEBPZ, CELF1, CFL1, CHD4, CHORDC1, CIAPIN1, CKAP5, CKB, CLASP2, CLIC1, CLIC4, CLPB, CLPX, CLTC, CLUH, CMPK1, CNBP, CNDP2, CNN3, CNOT1, COLGALT1, COPA, COPB1, COPB2, COPG1, COPG2, COPS4, COPS7B, CORO1C, CPNE3, CPSF6, CPVL, CRYZ, CS, CSDE1, CSE1L, CSK, CSRP2, CTBP2, CTNNA1, CTPS1, CTSD, CTTN, CUL1, CUL2, CUL4B, CYFIP1, DAD1, DARS1, DARS2, DAZAP1, DBNL, DCD, DCTPP1, DDB1, DDX1, DDX17, DDX18, DDX19A, DDX20, DDX21, DDX23, DDX39B, DDX46, DDX5, DDX56, DDX6, DEK, DENR, DHCR7, DHFR, DHX15, DHX30, DHX9, DIS3, DLAT, DLD, DLST, DNAAF5, DNAJB1, DNAJC7, DNM1L, DNM2, DNMT1, DOCK7, DPF2, DPP8, DPP9, DPYSL3, DRG1, DSG1, DSP, DSTN, DUS3L, DUT, DYNC1H1, DYNC1I2, DYNC1LI1, DYNLL1, ECHS1, EDC4, EEF1B2, EEF1D, EEF1G, EEF2, EFTUD2, EHD4, EIF2A, EIF2B1, EIF2B4, EIF2S1, EIF2S2, EIF3A, EIF3B, EIF3D, EIF3E, EIF3F, EIF3G, EIF3H, EIF3I, EIF3K, EIF3L, EIF4A1, EIF4A2, EIF4A3, EIF4G1, EIF4G2, EIF4H, EIF5, EIF5B, ELAC2, ELAVL1, ELOB, ELOC, ELP1, EMG1, ENO1, EPB41L2, EPPK1, EPRS1, ERH, ERO1A, ERP29, ESD, ESYT1, ETF1, ETFA, ETFB, EWSR1, EXOSC10, EZR, FABP5, FAF1, FANCI, FARSB, FASN, FASTKD4, FBL, FEN1, FH, FHL1, FIP1L1, FKBP4, FLII, FLNA, FLNB, FSCN1, FTSJ3, FUBP1, FUS, FXR1, G6PD, GALK1, GANAB, GAPDH, GAPVD1, GART, GATAD2B, GBF1, GCN1, GDI1, GDI2, GEMIN4, GEMIN5, GFM1, GFPT1, GGCT, GIGYF2, GLO1, GLRX3, GLUL, GMPS, GNAS, GNB1, GNB2, GNL3, GOT1, GOT2, GPI, GRHPR, GRPEL1, GSR, GSTM3, GSTO1, GSTP1, GTF2I, GTF3C5, GTPBP4, H4C1, HACD3, HADHA, HARS1, HAT1, HBS1L, HCFC1, HDAC2, HDDC2, HDLBP, HEATR1, HELLS, HIBADH, HK1, HM13, HMBS, HMGCS1, HNRNPA1, HNRNPA3, HNRNPAB, HNRNPC, HNRNPD, HNRNPDL, HNRNPF, HNRNPH1, HNRNPH2, HNRNPH3, HNRNPK, HNRNPL, HNRNPM, HNRNPR, HNRNPU, HNRNPUL1, HPRT1, HSD17B10, HSD17B4, HSDL2, HSP90AA1, HSP90AB1, HSP90B1, HSPA4, HSPA4L, HSPA5, HSPA8, HSPA9, HSPBP1, HSPD1, HSPH1, HTATSF1, HUWE1, HYOU1, IARS1, IARS2, IDH3A, IGF2BP1, IGF2BP2, IGF2BP3, IGF2R, ILF2, ILF3, IMMT, IMPDH1, IMPDH2, IPO4, IPO5, IPO7, IPO8, IPO9, IQGAP1, ITGB1, JUP, KARS1, KCTD12, KDM1A, KHDRBS1, KHSRP, KIF11, KIF2A, KIF5B, KIFBP, KLC1, KLC2, KPNA1, KPNA2, KPNA3, KPNA4, KPNB1, KPRP, KTN1, LANCL1, LAP3, LARP1, LARS1, LBR, LDHA, LDHB, LETM1, LIMA1, LIN28B, LMAN1, LMNA, LMNB1, LONP1, LRBA, LRPPRC, LRRC47, LRRC59, LTA4H, LUC7L2, LUC7L3, LYN, LYPLA1, LYPLA2, LYPLAL1, MACF1, MAP1B, MAP2K2, MAP4, MAPK1, MAPK3, MAPRE1, MARCKS, MARCKSL1, MAT2A, MATR3, MCCC1, MCM2, MCM3, MCM4, MCM5, MCM6, MCM7, MCMBP, MDH1, MDH2, MDN1, METAP1, MIA3, MIF, MMS19, MOV10, MPRIP, MRE11, MRPL37, MRPS18A, MRPS27, MRTO4, MSH2, MSH6, MSN, MTA1, MTA2, MTHFD1, MTHFD1L, MTHFD2, MTOR, MTPN, MTREX, MYBBP1A, MYH10, MYH14, MYH9, MYL6, MYO1B, MYO1C, MYO1D, MYO1E, MYO5A, MYO6, NAA10, NAA15, NAA50, NAE1, NAMPT, NANS, NAP1L4, NARS1, NASP, NAT10, NCAPD2, NCAPH, NCBP1, NCDN, NEFL, NEFM, NEK7, NIFK, NME1, NNT, NOC2L, NOC3L, NOL11, NOL6, NONO, NOP2, NOP56, NOP58, NPEPPS, NPM1, NPM3, NRDC, NSF, NSUN2, NTPCR, NUCLEOLIN, NUDC, NUDT5, NUFIP2, NUMA1, NUP133, NUP155, NUP93, NUP98, NUTF2, NVL, OAT, OGT, OLA1, OSBP, OSGEP, OTUB1, P4HB, PA2G4, PABPC4, PAF1, PAFAH1B1, PAFAH1B2, PAFAH1B3, PAFAH2, PAICS, PAK2, PAPSS2, PARK7, PARP1, PBDC1, PBK, PC, PCBP1, PCBP2, PCCA, PCID2, PCM1, PCMT1, PCNA, PDCD11, PDCD4, PDCD6IP, PDE12, PDHA1, PDHB, PDIA3, PDIA4, PDIA6, PDLIM1, PDLIM5, PDS5A, PEBP1, PEG10, PELP1, PEPD, PES1, PFAS, PFDN2, PFKL, PFKM, PFKP, PFN1, PGD, PGK1, PGLS, PGM2, PGRMC1, PHB1, PHF6, PHGDH, PIP, PITPNB, PKM, PKN2, PLEC, PLIN3, PLOD2, PLS3, PMPCB, PNN, PNP, PNPT1, POLA1, POLDIP3, POLR2A, POLR2B, POP1, PPA1, PPIA, PPIB, PPIL1, PPIL4, PPM1G, PPME1, PPP1CB, PPP1R12A, PPP2CB, PPP2R1A, PPP2R2A, PPP5C, PPT1, PRDX1, PRDX2, PRDX3, PRDX4, PRDX5, PRDX6, PREP, PREPL, PRKCA, PRKCD, PRKCSH, PRKDC, PRMT1, PRMT5, PRPF19, PRPF4, PRPF40A, PRPF6, PRPF8, PRPS1, PSAT1, PSMA1, PSMA3, PSMA4, PSMA5, PSMA6, PSMB1, PSMB2, PSMB5, PSMB6, PSMB7, PSMC1, PSMC2, PSMC3, PSMC4, PSMC5, PSMC6, PSMD1, PSMD11, PSMD12, PSMD13, PSMD14, PSMD2, PSMD3, PSMD4, PSMD6, PSME1, PSME2, PSME3, PSMG1, PTBP1, PTGES3, PTGR2, PTN, PTPN11, PUF60, PUM1, PYCR1, PYCR2, PYGL, QKI, QRICH1, QTRT1, RAB2A, RAB3GAP2, RAB5C, RAB7A, RAC1, RACK1, RAD21, RAD50, RAI14, RALY, RAN, RANBP1, RANBP2, RANBP3, RANGAP1, RAP1B, RARS1, RBBP4, RBBP7, RBM17, RBM26, RBM28, RBM39, RBX1, RCC1, RCC2, RCN1, RECQL, REEP5, RELA, RER1, RFC1, RFC2, RFC4, RFC5, RHOG, RNH1, RNPEP, RO60, RPA1, RPA2, RPA3, RPL10, RPL10A, RPL11, RPL12, RPL13, RPL14, RPL15, RPL18, RPL18A, RPL19, RPL21, RPL22, RPL23, RPL24, RPL27A, RPL28, RPL29, RPL3, RPL30, RPL32, RPL34, RPL35A, RPL36, RPL4, RPL5, RPL6, RPL7, RPL7A, RPL8, RPL9, RPLP1, RPN1, RPRD1A, RPS11, RPS12, RPS14, RPS15A, RPS16, RPS17, RPS18, RPS19, RPS2, RPS20, RPS21, RPS23, RPS25, RPS27, RPS27L, RPS28, RPS3, RPS3A, RPS5, RPS6, RPS6KA3, RPS8, RPS9, RPSA, RRM1, RRP1B, RSL1D1, RTCB, RTRAF, RUVBL1, RUVBL2, S100A8, SAAL1, SAE1, SAFB, SAMHD1, SARNP, SART1, SART3, SBDS, SCAMP3, SCFD1, SCP2, SEC23A, SEC24C, SEC31A, SEC61A1, SERBP1, SF1, SF3A1, SF3A3, SF3B1, SF3B2, SF3B3, SF3B4, SF3B5, SFPQ, SH3GL1, SHMT2, SKIC3, SKP1, SLC16A1, SLC1A5, SLC25A3, SLC25A5, SLC25A6, SLC3A2, SLC7A5, SLIRP, SLK, SMARCA4, SMARCA5, SMARCC1, SMC1A, SMC2, SMC3, SMC4, SMCHD1, SND1, SNRNP200, SNRNP70, SNRPA1, SNRPD2, SNRPF, SNU13, SNX27, SNX6, SNX9, SON, SPAG9, SPTAN1, SPTBN1, SRI, SRM, SRP54, SRP68, SRP72, SRPK1, SRPRB, SRRM2, SRRT, SRSF1, SRSF2, SRSF3, SRSF7, SRSF9, SSB, SSRP1, STAT1, STAU1, STIP1, STRAP, STT3A, STUB1, STXBP3, SUCLG1, SUGP2, SUGT1, SUPT16H, SUPT5H, SVIL, SYMPK, SYNCRIP, TAGLN2, TALDO1, TARS1, TBCA, TBCB, TBCD, TBL3, TCEA1, TCERG1, TCOF1, TCP1, TECR, TES, TFAM, TFRC, THOP1, THRAP3, TIMCC, TIMM13, TIMM44, TKT, TLN1, TMA16, TMOD1, TMPO, TMX1, TNPO1, TOMM34, TOP1, TOP2A, TP53, TPI1, TPM3, TPM4, TPP2, TPR, TPT1, TRAP1, TRIM28, TRIP13, TRUB1, TSFM, TSLIG3B, TSN, TSR1, TTLL12, TUBB, TUBB2B, TUBB6, TUFM, TXLNG, TXN, TXNDC17, TXNDC5, TXNL1, TXNRD1, U2AF2, UBA1, UBA2, UBAP2L, UBE2K, UBE2L3, UBE2M, UBE2V2, UBR4, UBXN1, UCHL1, UCHL5, UGDH, UNC45A, UPF1, USO1, USP10, USP24, USP5, USP7, USP9X, VAPB, VARS1, VBP1, VCL, VCP, VDAC2, VIM, VPS26A, VPS35, WARS1, WDR12, WDR18, WDR36, WDR77, WNK1, XPO1, XPO5, XPO7, XPOT, XRCC5, XRCC6, YARS1, YTHDC2, YTHDF2, YWHAB, YWHAE, YWHAG, YWHAH, YWHAQ, YWHAZ, ZC3H11A, ZC3HAV1, ZFR, ZMPSTE24, ZNF207, ZNF326, ZNF598, ZNRD2

Column: 41467_2025_58493_MOESM4_ESM.xlsx-0958_raw-Unnamed_30; 41467_2025_58493_MOESM7_ESM.xlsx-Figure_5b-Unnamed_10
Genes (108): ACACA, ACLY, ACTG1, AHCY, AKAP13, ALDOA, ANXA5, ARPC4, CCT2, CCT3, CCT7, CCT8, CFL1, CKB, CSE1L, DCD, DDX21, DHX9, DPP8, DPP9, EEF1G, EEF2, EIF3H, EIF4A1, ENO1, EPRS1, FABP5, FASN, FHL1, FKBP4, GANAB, GAPDH, GSTP1, H4C1, HNRNPA1, HNRNPD, HNRNPK, HNRNPU, HSP90AA1, HSP90AB1, HSPA5, HSPA8, HSPD1, JUP, KPNA2, KPNB1, KPRP, KRT6B, LDHA, LDHB, LRPPRC, MCCC1, MDH2, MIF, MTHFD1, MUC19, NPM1, NUCLEOLIN, PAICS, PC, PCBP2, PCCA, PFN1, PGK1, PHGDH, PKM, PPIA, PRDX1, PRDX2, PRDX6, PREP, RAN, RPL13, RPL14, RPL18, RPL23, RPL24, RPL27A, RPL4, RPL6, RPL7A, RPLP2, RPS11, RPS12, RPS20, RPS3, RPS3A, RPS5, RPS9, RPSA, SERBP1, SSB, SSBP1, STIP1, SYNCRIP, TAGLN2, TALDO1, TASP1, TKT, TPI1, TUBA1B, TUBB, TULP2, TXN, UBA1, VIM, YWHAE, YWHAZ

Column: 41467_2025_58493_MOESM6_ESM.pdf-0-Gene_name
Genes (5): ACOT7, APEH, FASN, LONP1, PPT1

Column: 41467_2025_58493_MOESM6_ESM.pdf-1-BCHE
Genes (16): ABHD10, ABHD11, ABHD6, CNDP2, CPVL, DPP8, DPP9, ESD, LYPLAL1, PAFAH1B2, PAFAH1B3, PAFAH2, PPME1, PREP, PREPL, TPP2
